Gene lists read by software from the paper's tables and supplementary files (Rummagene). Names were converted to human gene symbols, whatever the organism studied; row order is not kept.

Genes (367): MNDA, PILRB, GDF15, BOC, SSC4D, VWF, NADK, DLK1, TIE1, PRSS2, PRTN3, MEP1B, FBP1, PAG1, TSHB, IL18BP, AMY2A, ART3, CLEC1A, CEBPB, NOTCH1, SLITRK6, ADAM15, DCTPP1, HSPG2, FABP4, ADGRG2, AOC3, NCAM1, MEGF9, EDIL3, RNASE3, EPHX2, TGFBI, CD55, CCL18, FCRL1, CD59, ANPEP, IGFBP2, ACAN, BPIFB1, HSPB1, PLXNB3, EFEMP1, TNFRSF10C, MFAP3, GLRX, CST6, DDC, ST6GAL1, RETN, CLUL1, LCN2, HNRNPK, XG, SEMA3F, AGXT, PON2, PRKAR1A, CCN3, CDH17, CPA1, ENG, CRTAC1, FUCA1, AXL, TNFSF13B, PCOLCE, PDGFA, CDH2, CNPY2, FAP, NPTXR, TYMP, S100A11, SOST, TCL1B, CBLIF, CXCL16, TCN2, GPR37, HK2, CES1, CANT1, ACP5, EPHB4, LGALS3, PEAR1, FCGR3B, PLTP, CELA3A, CA4, CR2, SERPINA12, CSTB, PM20D1, CCL15, REG1B, PRCP, VSIR, LTBP2, DPT, TSPAN1, FABP2, SIRPA, SOD1, THBD, VIM, ANG, CD93, ITIH3, DCN, CEP43, NPPB, TGFBR3, CD46, TFF3, CTSH, CXCL8, SPP1, IGSF8, LILRB2, MSMB, ICAM1, ENTPD5, SERPINA11, STK11, REN, MMP7, APLP1, FAM3C, LEPR, ICAM3, CCL27, ALCAM, DPP7, PTPRF, QPCT, MET, ANXA4, F9, IRAG2, PLA2G2A, KIT, COMT, THOP1, IGFBPL1, PDGFRA, DKK3, GH1, EGFR, CNDP1, TSLP, ICAM2, NPDC1, PPIB, GDF2, LPL, EIF4EBP1, APOM, KITLG, IGFBP6, ADAMTS16, CRX, CDH5, PPP1R2, BMP6, TFPI, COL6A3, STK4, CA5A, PGLYRP1, PLA2G1B, ITGB1BP2, SNAP23, C1QTNF1, ITGB2, SSC5D, AZU1, GGH, LRP11, PCDH17, SPON2, CCDC80, MCFD2, SIGLEC7, SEMA7A, DNAJB8, QDPR, ACE2, CA3, FCN2, CEACAM8, ANGPTL3, ENTPD6, TNF, MTPN, AMY2B, PCSK9, MB, CXCL5, ZBTB17, BAG6, LILRA5, IGFBP1, ADGRE5, PI3, CTSL, NOTCH3, HYAL1, ACTA2, LDLR, ACY1, CCL14, F7, ANGPTL1, CST3, ICAM5, FAS, SELE, USP8, THBS4, HYOU1, AHCY, AKR1C4, GSTA1, LEP, ITGB1, LGALS1, TNC, GP2, CASP3, COL18A1, FABP6, CD14, PTPRS, SFTPD, OSMR, PTN, LILRB5, CD69, CNST, SERPINE1, S100P, SERPINB5, THPO, IGFBP3, HMOX1, NID1, REG3A, ENPP2, REG1A, CNTN1, FETUB, TIA1, VAMP5, TIMD4, SCARF1, CHRDL2, SNX9, MPHOSPH8, PTGDS, PDCD6, BLMH, COL1A1, SDC4, CLEC5A, MCAM, OLR1, CDH6, GUSB, IL6R, PDGFRB, CHL1, NTRK2, C2, VSTM2L, LILRB1, GHRL, GRK5, PLPBP, GLO1, TP53INP1, SUSD1, FADD, HEBP1, IGFBP7, ADA2, FCGR2A, SPARCL1, UMOD, SDC1, LACTB2, RCOR1, IL19, CGREF1, ACOX1, PAM, LBP, MARCO, PLAT, NRP1, ESAM, CORO1A, CCL16, CTSZ, NECTIN2, TIMP1, RARRES2, CA1, PLXNB2, CDHR5, ADH4, CCL5, IL6, CLC, CHIT1, TYRO3, DUOX2, CTSD, CD2AP, IL33R, VASN, GZMH, GP1BA, PLIN3, MFAP5, WASF1, TGM2, CTF1, CTSB, DIABLO, CHEK2, RNASET2, KYAT1, CD163, NRCAM, TFRC, GPNMB, VCAM1, CPB1, TINAGL1, PRSS27, TNNI3, DOK2, CRHR1, PROC, AK1, SELP, COMP, SORT1, COL4A1, CLTA, GYS1, CD209, GAS6, CDH1, DPP4, CA13, ADAMTS13, MSTN, CHI3L1, ROR1, GRAP2, IL2RA, IL6ST
Column: 41598_2024_57751_MOESM2_ESM.xlsx-Table_S1-Unnamed_2

Genes (34): CLC, SSC4D, IL18BP, FCRL1, CPB1, IGFBP2, LEP, FCGR2A, F9, PRSS2, ENTPD5, DKK3, PCDH17, BOC, SEMA3F, CHI3L1, BAG6, NOTCH3, CA5A, PCSK9, MEGF9, FABP4, TGFBR3, ANG, ADH4, BPIFB1, SIRPA, LGALS1, GGH, NECTIN2, CSTB, CEACAM8, PLTP, GUSB
Column: 41598_2024_57751_MOESM2_ESM.xlsx-Table_S3-Unnamed_1

Paper: PMC10978904
